Paper: PMC11098521 (part 2 of 4)
Gene lists read by software from the paper's tables and supplementary files (Rummagene). Names were converted to human gene symbols, whatever the organism studied; row order is not kept.

Column: pone.0300740.s003.xlsx-S7_Table-Unnamed_1
Genes (1519): A4GNT, AARS2, ABCB1, ABCB6, ABCC2, ABCC8, ABHD18, ACAA2, ACACA, ACACB, ACOT1, ACOXL, ACP1, ACP2, ACP6, ACSF3, ACTN2, ACY3, ADAM21, ADAMTS6, ADAMTS7, ADAT1, ADCK1, ADCY1, ADCY6, ADCYAP1R1, ADGRB3, ADGRL2, ADGRL4, ADGRV1, ADHFE1, ADM, AFF1, AFG2A, AGBL1, AGBL2, AGMO, AGR2, AGR3, AIP, AK5, AKAP10, AKAP19, AKIP1, AKIRIN2, AKR1A1, ALCAM, ALDH1L1, ALDH8A1, ALK, ALKAL2, ALKBH1, ALS2CL, AMPD3, ANGEL2, ANGPTL1, ANK2, ANKAR, ANKRD13D, ANKRD27, ANKRD30B, ANKRD44, ANKZF1, ANO2, ANXA11, ANXA4, AP4E1, AP4M1, AP5B1, APC, APLP2, APOBEC4, APOD, ARF3, ARF5, ARHGAP24, ARHGAP26, ARHGAP42, ARHGEF15, ARHGEF35, ARID3B, ARL6IP1, ARL6IP5, ARLN, ARMC10, ARMC2, ARPC5, ARSJ, ASAH2, ASAH2B, ASCL5, ASL, ASNSD1, ASPRV1, ATF1, ATF6, ATG9A, ATL2, ATP1B1, ATP2B1, ATP5F1E, ATP5PD, ATP5PO, ATXN7, ATXN7L3B, AXIN2, B3GALNT1, B3GALT1, B3GALT2, B3GAT2, B3GNT4, B3GNT7, B4GALT1, BACE1, BAG2, BAZ2B, BBS4, BBS9, BCAR3, BCAS3, BCAS4, BEND6, BLTP3A, BNC1, BOLL, BRINP3, BTAF1, BTBD1, C15orf40, C1QL4, C1QTNF4, C1QTNF9, C1orf50, C2CD2L, C2CD4D, C2orf42, C3orf70, C4BPB, C4orf36, C6orf141, C6orf163, CACNA1E, CACNA1S, CACNB1, CACNB3, CADM2, CALB1, CALHM6, CAMK2D, CAMKMT, CAMTA1, CAP2, CARMIL1, CARS2, CAST, CATSPER4, CAV3, CBL, CBX3, CCDC122, CCDC169, CCDC169-SOHLH2, CCDC17, CCDC28B, CCDC30, CCDC33, CCDC68, CCDC73, CCIN, CCL5, CCM2, CCNA1, CCNL1, CCNO, CCR2, CCR6, CCT2, CD109, CD244, CD302, CD34, CD46, CD52, CD55, CD83, CDC20B, CDC73, CDCA7, CDH12, CDH15, CDH18, CDH8, CDK10, CDK12, CDK20, CDKN1A, CDS1, CELF1, CELF3, CENATAC, CENPK, CENPQ, CEP164, CEP19, CEP250, CEP295, CEP43, CEP57, CEP70, CEP85, CERS5, CFAP210, CFAP44, CFAP61, CFAP69, CFHR1, CFHR2, CFHR3, CFHR4, CHD6, CHL1, CHMP4C, CHRNA3, CHRNA5, CHRNB4, CHST9, CIMIP5, CIRSR, CLDN10, CLDN12, CLDN23, CLEC11A, CLGN, CLIP1, CLIP2, CLN8, CLTC, CMPK1, CNBD2, CNGA1, CNGB3, CNKSR1, CNKSR3, CNNM1, CNPY4, CNTLN, CNTN2, CNTN3, CNTN4, CNTN5, CNTN6, CNTNAP2, COA5, COBLL1, COL28A1, COL4A1, COL4A2, COQ10B, COQ7, CORIN, CORO1B, COX14, COX15, COX6A2, CPEB3, CPED1, CPNE1, CPNE4, CPNE5, CPOX, CRACD, CRB1, CRCP, CREB1, CREB3L4, CRIM1, CRPPA, CRTAM, CRTC2, CRYBA1, CRYBG2, CRYZ, CSMD1, CSMD2, CSMD3, CSNK1G3, CSRNP3, CST6, CTNNA3, CTNNB1, CTNND2, CTSH, CTSW, CUL4A, CUTC, CUX1, CWF19L1, CX3CR1, CYB5R2, CYB5R4, DACT1, DAZL, DBF4, DBN1, DCAF4, DCDC1, DCDC2, DCDC2B, DCLK3, DCP2, DDN, DDX1, DDX10, DDX11, DECR1, DENND1B, DENND4B, DENND5B, DEPDC5, DET1, DFFA, DGKB, DHRS2, DHX29, DHX40, DHX9, DIABLO, DIP2B, DISC1, DLC1, DLEC1, DLG5, DMAP1, DMPK, DMWD, DNAAF4, DNAH14, DNAH17, DNAH6, DNAJB2, DNAJC22, DNAJC24, DNAJC3, DNAJC5B, DNTTIP2, DOCK8, DOK3, DOP1A, DPF3, DPP3, DPP6, DPY19L3, DRC2, DRC5, DSE, DSTYK, DTWD1, DYDC2, DYM, DYNLT1, DYTN, EBF1, ECT2, EDEM2, EDEM3, EDNRA, EEPD1, EFEMP1, EFHB, EGLN1, EHHADH, EIF1AD, EIF3E, EIF3F, EIF3I, EIF3K, EIF3M, EIF4G3, EIF5B, ELFN1, ELP4, EMB, EME2, EMID1, EMILIN3, EN1, ENAH, ENKUR, ENOX1, ENPP1, ENTPD4, ENTPD7, EOGT, EPB41L4A, EPHB1, EPM2A, ERBB4, ERBIN, ERC1, ERGIC3, ERI1, ERI3, ERMAP, ERO1A, ERV3-1, ESRP1, ESYT3, ETFBKMT, ETFDH, EXOC2, EXOC8, EXT2, EYS, F10, FA2H, FABP2, FAHD1, FAIM, FAM110C, FAM110D, FAM135B, FAM167B, FAM180B, FAM181B, FAM185A, FAM228A, FAM228B, FAM76B, FANCE, FARS2, FARSB, FASTKD1, FASTKD4, FAT2, FAT4, FBN2, FBXL13, FBXL20, FBXL22, FBXO10, FBXO16, FBXO30, FGA, FGB, FGD6, FGF1, FGF12, FGF2, FGFR4, FGG, FGR, FHL3, FHL5, FIBCD1, FIBP, FIP1L1, FKBP11, FKBP1B, FKBP6, FMNL3, FNBP4, FOXA3, FOXD2, FOXE3, FOXN4, FPGT, FPR2, FRAS1, FREM1, FREM3, FRK, FRMD4B, FRMPD1, FRS2, FRS3, FSBP, FSCN3, FTCDNL1, FUBP1, FZD7, FZD9, GABRB2, GABRG2, GADD45A, GAL3ST4, GALC, GALK2, GALNT10, GALNT16, GALNT17, GALNT3, GAS1, GATAD2A, GCC1, GCC2, GCLM, GDNF, GFM1, GJB7, GLB1L, GLIS1, GLRX2, GMCL1, GNAL, GNB1L, GNG4, GNPAT, GNPDA2, GOLGA4, GOLGA6B, GOLGA6L9, GOLM1, GORASP2, GOSR2, GPBP1L1, GPC2, GPC6, GPHRB, GPR137C, GPR155, GPR37, GPR83, GPX8, GRAMD2A, GRB2, GRID1, GRID2, GRIK2, GRK6, GRK7, GRM1, GRM3, GRM8, GSDMA, GSDMB, GSTP1, GTPBP10, GUF1, GULP1, GUSB, GYPB, GYPE, GZMA, HADH, HAGH, HAX1, HDAC1, HDGFL3, HDHD2, HEATR1, HEATR9, HEPHL1, HERC1, HEXA, HID1, HIF1AN, HMBS, HMGCLL1, HMGN3, HMGN4, HNRNPH1, HNRNPLL, HOMER2, HP1BP3, HPCAL4, HPS5, HPSE2, HRH4, HS2ST1, HS3ST6, HS6ST3, HSD17B13, HSPA12A, HSPA4L, HSPA8, HTATIP2, HYKK, IER3IP1, IFRD1, IFT140, IFTAP, IGFALS, IGFL4, IL15, IL20RB, ILRUN, IMMP1L, IMP4, IMPACT, INPP4A, INPP4B, INTU, IQCC, IQUB, IREB2, ISG20, ISM1, ISOC1, ITGA6, ITGAD, ITGB6, ITLN1, ITLN2, ITM2B, ITPA, ITSN1, ITSN2, JAK2, KARS1, KAT2B, KAT5, KATNAL2, KCNAB1, KCND2, KCNE4, KCNH1, KCNH3, KCNH7, KCNJ11, KCNJ2, KCNJ3, KCNJ6, KCNT2, KCTD10, KCTD7, KCTD8, KHDRBS2, KIAA0040, KIAA0319L, KIAA1586, KIDINS220, KIF16B, KIF17, KIF1B, KIF9, KIRREL1, KIRREL3, KLF17, KLHL23, KLHL25, KLHL27, KLHL31, KLHL32, KLHL8, KLK4, KPNA5, KPNA6, KRABD2, KRABD5, KTN1, LACC1, LAMA2, LAMC1, LAMC2, LAMTOR4, LARP1B, LARP7, LAT2, LBR, LCK, LDB3, LDHC, LEF1, LEMD3, LGALS8, LGALS9B, LHFPL2, LHFPL3, LHX8, LIMA1, LIMD1, LIMK1, LIMS1, LIMS2, LINGO1, LINGO2, LINGO4, LIPG, LMBRD2, LMO4, LNX1, LOXL2, LPA, LPAR3, LPIN3, LRAT, LRATD1, LRCH1, LRFN2, LRP11, LRP12, LRRC1, LRRC17, LRRC4, LRRC43, LRRC7, LRRC8B, LRRC8C, LRRFIP2, LRRIQ3, LRRK2, LRRTM4, LSAMP, LTAP1, LTBP1, LTBP3, LTV1, LY75, LY75-CD302, LYPD6B, LYRM4, MAB21L3, MACF1, MACROD2, MAD1L1, MADD, MAGI1, MAGI2, MAL2, MAN1A2, MAP2, MAP3K11, MAP3K13, MAP3K20, MAPK4, MAPKAP1, MARS2, MASP2, MAST2, MAST4, MCAM, MCC, MCIDAS, MCM7, MCRS1, MDH1, MDH1B, MDH2, ME1, MED1, MED24, MEGF10, MEGF11, MEIOB, MEPCE, METTL14, METTL5, MFAP3, MFHAS1, MFSD1, MFSD2B, MFSD8, MGAT4C, MIA2, MIOS, MIS18BP1, MLF1, MLH1, MLIP, MLXIPL, MMAB, MMUT, MOBP, MORC1, MPHOSPH8, MPP7, MRAS, MRM2, MROH7, MRPL39, MRPL9, MRPS14, MRPS22, MRPS34, MRPS6, MRPS9, MS4A12, MSC, MSH4, MSRA, MSRB3, MT1E, MT1M, MTBP, MTCH2, MTFR1, MTREX, MTRFR, MTTP, MUC20, MUC4, MVK, MXD1, MYH13, MYH7B, MYL12A, MYL12B, MYL5, MYO18A, MYO1G, MYO1H, MYO5B, MYO9A, MYOM1, MYOZ2, NACAD, NADK2, NAPEPLD, NASP, NAXD, NBEAL2, NBN, NCALD, NCDN, NCEH1, NCK1, NCKAP5, NCR3LG1, NDUFA5, NDUFB8, NDUFV1, NEDD4, NENF, NEUROD2, NEUROG2, NEXN, NFE2L3, NFS1, NFX1, NFXL1, NHERF4, NIPAL1, NIPBL, NKX2-6, NKX3-1, NLN, NMD3, NME9, NPAS3, NPAT, NPL, NPR2, NR2C1, NRDE2, NRIP1, NRROS, NRXN1, NRXN3, NSMCE1, NSMCE2, NSUN5, NUBP2, NUCB2, NUCLEOLIN, NUDT1, NUDT19, NUDT6, NUDT8, NUFIP2, NUP210L, NUP35, NUP43, NUTM2B, NXNL2, NXPE2, NXPE4, NYAP1, OBP2B, ODAM, ODF4, ODR4, OLFM3, OLFML2B, OPN4, OR14I1, OR1I1, OR2B11, OR2S2, OR2T10, OR2T2, OR2T3, OR5P2, OR7D2, ORC3, ORMDL1, OSBPL11, OSBPL1A, OSBPL3, OSCP1, OTOP3, OTUD6B, OTX1, OVCH1, OVOL1, OXTR, P3H1, PACC1, PAFAH1B2, PANX1, PAPLN, PAPOLG, PAPPA, PARD3B, PARP1, PARP11, PARP4, PARP6, PARP8, PATZ1, PAWR, PBX3, PC, PCCB, PCDH15, PCID2, PCNX3, PCSK7, PDC, PDCD5, PDCD6IP, PDE11A, PDE1A, PDE5A, PDE7A, PDE7B, PDGFC, PDHA2, PDK1, PDX1, PDZK1IP1, PDZRN3, PEAK1, PEX14, PEX26, PGAP3, PGD, PGM3, PGRMC2, PHACTR1, PHACTR3, PHF14, PHF20, PHOSPHO2, PIBF1, PIGK, PIGX, PIK3C2A, PIK3CB, PIK3R3, PILRA, PILRB, PINX1, PITPNM2, PKD2L1, PKHD1, PKM, PLA2G5, PLAC9, PLCE1, PLCL1, PLD1, PLPP1, PLPPR1, PLPPR5, PLXNA4, PMS1, PNMT, PNOC, POFUT3, POLR1E, POLR2J, POLR2J2, POLR3G, POM121, POMZP3, PON1, PON2, POR, POSTN, POU6F1, PPARGC1A, PPARGC1B, PPFIBP2, PPID, PPIE, PPIH, PPM1L, PPP1CB, PPP1R12B, PPP1R2, PPP1R3B, PPP1R3C, PPP1R9A, PPP2R5A, PPWD1, PRAG1, PRCP, PRDM11, PRDM2, PRELID2, PRELID3B, PREPL, PRICKLE4, PRKCB, PROCA1, PROZ, PRPF40A, PRPF40B, PRPH, PRR14L, PRR16, PRR23C, PRR7, PRRX2, PRTFDC1, PRXL2A, PSEN1, PSMA4, PSMB2, PSMC3, PSMC6, PSMD6, PSTPIP1, PTER, PTP4A2, PTPMT1, PTPN13, PTPN18, PTPRD, PTPRJ, PTPRK, PTPRN, PTRH2, PTX3, PUS10, PVRIG, QRSL1, R3HCC1, RAB13, RAB23, RAB2A, RAB39A, RAB44, RAB6C, RABGAP1L, RABGEF1, RACGAP1, RAD18, RAD54B, RAET1E, RAET1G, RAG1, RAG2, RALGAPA2, RALGPS2, RANBP2, RANBP3L, RAP1GDS1, RAPGEF1, RAPGEF4, RAPSN, RARRES1, RARS2, RASA1, RASA2, RASA4, RASA4B, RASEF, RASSF8, RASSF9, RBBP5, RBFOX1, RBM12, RBM39, RBPJ, RCAN2, REEP5, REL, RELA, RELCH, RESP18, RFC2, RFTN2, RFX3, RGL1, RGMB, RGPD4, RHBDD2, RIMKLA, RIPPLY2, RNASEH2C, RNF150, RNF220, RNF26, RNF7, RO60, ROBO2, ROCK2, ROPN1B, RORC, RPA2, RPL27A, RPL9, RPN1, RPRML, RPS10, RPS24, RPS27L, RPS6KA5, RPS6KB2, RPSA, RRM2, RSPO2, RSRC1, RTL10, RTN4IP1, RTP4, RUFY1, RUNDC3B, RUSF1, RWDD2A, RXFP2, RYR2, S100A13, S100A14, S100A16, SACK1B, SACM1L, SATB2, SBF2, SC5D, SCAI, SCAND1, SCCPDH, SCD, SCGN, SCN2A, SCN8A, SCOC, SCRN1, SCRN3, SCUBE2, SDC2, SDK1, SEC24B, SEC24D, SEC31B, SECISBP2L, SEL1L2, SELENOT, SELPLG, SEMA3A, SENP8, SERAC1, SERP1, SETD2, SETD7, SETMAR, SF3B1, SF3B6, SFTPD, SGCE, SGCZ, SGMS1, SGTB, SH3BGRL3, SH3GLB1, SH3TC2, SH3YL1, SHANK1, SHB, SHC4, SHCBP1L, SHISA9, SHLD3, SHOX2, SIDT1, SIDT2, SIK3, SIPA1, SIPA1L2, SIPA1L3, SIX5, SKA1, SKP2, SLC22A14, SLC22A15, SLC22A2, SLC22A3, SLC22A31, SLC24A1, SLC24A3, SLC25A28, SLC25A31, SLC25A37, SLC25A38, SLC25A40, SLC25A45, SLC25A46, SLC25A51, SLC27A6, SLC2A13, SLC35A1, SLC35F2, SLC35G2, SLC36A1, SLC36A2, SLC38A11, SLC39A1, SLC39A13, SLC41A3, SLC44A1, SLC44A5, SLC47A1, SLC4A4, SLC51B, SLC66A3, SLC8A1, SLCO4C1, SLIT2, SLIT3, SLITRK1, SLITRK6, SMAD1, SMG1, SMG7, SMIM30, SMIM8, SMOX, SMPD4, SMYD3, SND1, SNRNP27, SNRPC, SNW1, SNX10, SNX16, SNX18, SNX27, SNX32, SNX7, SOHLH2, SORCS1, SPACDR, SPART, SPATA16, SPATS2, SPATS2L, SPDYE2, SPDYE3, SPECC1, SPICE1, SPOCK1, SPOPL, SPRTN, SQLE, SREK1IP1, SRGAP2, SRP19, SRRM3, SSB, SSBP3, SSC4D, SSPN, ST18, ST3GAL6, ST6GAL2, STAC2, STAG3, STARD3, STEAP1, STEAP2, STIL, STK16, STK33, STK39, STPG2, STUM, STXBP6, STYXL1, SUB1, SUCLA2, SUCLG2, SUMF1, SUMO4, SVBP, SVEP1, SYCP1, SYDE1, SYMPK, SYNE1, SYNJ2, SYNPO2, SYT13, SYTL1, TAB2, TAF11, TAF15, TAF1D, TAF4B, TAF6, TAFA4, TAGLN, TAL1, TANC2, TASP1, TBL2, TBX1, TBX10, TBX2, TCERG1L, TCF12, TCF7L2, TDRD12, TDRD5, TDRD6, TDRKH, TENM2, TERF2IP, TFAP2E, TFEB, TGFBR2, TGFBR3, THNSL1, THOC7, TIGIT, TIMCC, TIPARP, TLK1, TLL1, TM6SF1, TMBIM6, TMC7, TMCC3, TMED5, TMEM106B, TMEM117, TMEM119, TMEM131, TMEM132E, TMEM151B, TMEM158, TMEM161B, TMEM174, TMEM202, TMEM229A, TMEM231, TMEM232, TMEM234, TMEM273, TMEM39B, TMEM69, TMEM81, TMEM8B, TMEM9, TMF1, TMPRSS12, TMT1A, TMTC1, TNFAIP6, TNIP1, TNKS2, TNN, TNNI3K, TOGARAM2, TOX, TP53I3, TPK1, TPM3, TPST1, TRAK1, TRANK1, TRAPPC13, TRIM23, TRIM4, TRIM50, TRIM55, TRIM66, TRMT10A, TRMT10B, TRNP1, TRPC4, TRPC7, TRPM3, TSC22D4, TSLIG3B, TSPAN1, TSPAN12, TSPAN13, TSPAN3, TSPAN5, TSPYL4, TSSK3, TTC22, TTC4, TTI2, TUBA1C, TUBA3E, TUBA4A, TUBB1, TULP4, TXK, TXLNA, TXNDC16, TXNRD2, TYRP1, TYW1, UBAP2, UBAP2L, UBE2E3, UBE2K, UBE2R2, UBE3B, UBE3D, UBXN11, UCHL5, UFL1, UGGT2, UGP2, ULK2, ULK4, UNC50, UNC93A, UNC93B1, UNG, UPK3BL1, USH2A, USP25, USP38, USP53, VASH2, VEPH1, VEZT, VGLL2, VIRMA, VKORC1L1, VMA22, VMP1, VPS13D, VPS33A, VPS8, VPS9D1, VWDE, WAPL, WASF2, WASHC5, WDFY3, WDPCP, WDR43, WDR49, WDR70, WDR72, WDR87, WDTC1, WHRN, WIF1, WNT1, WNT10B, WNT5B, WNT8B, WSCD1, WWOX, WWTR1, XIRP2, XPO6, XYLB, YIPF7, YTHDC2, ZBBX, ZBTB10, ZBTB18, ZC2HC1B, ZCWPW1, ZFP30, ZFYVE1, ZGRF1, ZHX3, ZMYND12, ZNF107, ZNF117, ZNF138, ZNF230, ZNF248, ZNF25, ZNF267, ZNF273, ZNF280D, ZNF287, ZNF292, ZNF32, ZNF33A, ZNF345, ZNF37A, ZNF395, ZNF451, ZNF485, ZNF507, ZNF540, ZNF571, ZNF573, ZNF585B, ZNF607, ZNF624, ZNF679, ZNF683, ZNF727, ZNF732, ZNF736, ZNF778, ZNF793, ZNF92, ZNG1A, ZNHIT6, ZP3, ZSCAN21, ZWINT, ZXDC, ZYX, ZZZ3

Column: pone.0300740.s003.xlsx-S9_Table-S9_Table_1455_unique_pleiotropic_genes_identified_in_psychiatric_problems-associated_groups
Genes (1397): AARS2, ABCA4, ABCB1, ABCB6, ABCC2, ACAA2, ACAD9, ACOX3, ACOXL, ACP1, ACP2, ACP6, ACSF3, ACTN2, ACY3, ADAM29, ADAMDEC1, ADAMTS6, ADCK1, ADCY1, ADGRB1, ADGRB3, ADGRL2, ADGRL3, ADGRL4, ADH7, ADM, ADRA1A, AFF1, AFG2A, AGBL2, AGPAT4, AGR2, AGR3, AIP, AK5, AKAP19, AKIRIN2, AKNAD1, ALDH1L1, ALDH7A1, ALDH8A1, ALKAL2, ALKBH1, ALPK1, ALS2CL, ALX1, AMPD3, ANAPC4, ANK2, ANKAR, ANKRD13D, ANKRD27, ANKZF1, ANO2, ANXA3, ANXA4, AP4M1, APC, APLP2, APOBEC2, APOBEC4, ARAP2, ARF3, ARF5, ARHGAP15, ARHGAP26, ARHGEF35, ARHGEF38, ARHGEF4, ARID3B, ARL15, ARL8A, ARMC10, ARMC2, ARNT, ARPC5, ARSJ, ASAH1, ASAP3, ASL, ASNS, ASNSD1, ASTN1, ASXL1, ATF6, ATG9A, ATP1B1, ATP2B1, ATXN1, AUTS2, AVL9, B3GALT1, B3GALT2, B3GNT4, B3GNT7, BBS5, BBS9, BCAR3, BCAS4, BCHE, BEND4, BHLHE22, BKGD, BLOC1S2, BLTP3A, BRINP2, BRINP3, BTAF1, C1QL4, C1QTNF4, C2CD4D, C3orf70, C4BPB, C4orf17, C4orf36, C4orf54, C6orf163, C7orf25, CA8, CABS1, CACNA1C, CACNA1D, CACNA1E, CACNA1S, CACNA2D3, CACNB1, CACNB3, CADM2, CADPS, CALN1, CAMK2D, CAMK2N1, CAMKMT, CAMTA1, CARMIL1, CASQ2, CAST, CBX3, CCDC14, CCDC149, CCDC28B, CCDC33, CCDC68, CCDC74A, CCDC85A, CCIN, CCN3, CCNL1, CCNO, CCR6, CCSER1, CCT8, CD200R1, CD46, CD55, CD83, CD96, CDA, CDC20B, CDC25A, CDC73, CDH12, CDH15, CDK10, CDK12, CDK13, CDKN1A, CDX1, CELF1, CELF3, CELF4, CENPK, CENPS, CEP120, CEP135, CEP43, CEP85L, CFAP206, CFAP210, CFAP299, CFAP44, CFAP61, CFAP69, CHD1, CHD6, CHD7, CHIA, CHL1, CHLSN, CHST9, CIMIP5, CLCC1, CLDN12, CLGN, CLIP1, CLOCK, CLPS, CLPSL1, CLSTN2, CLTC, CLVS2, CMC1, CMPK1, CMSS1, CNBD1, CNGA1, CNIH3, CNPY4, CNST, CNTLN, CNTN2, CNTN3, CNTN4, CNTN6, CNTNAP2, CNTNAP5, COBLL1, COG3, COL14A1, COL23A1, COL24A1, COL25A1, COL4A1, COL4A2, COL5A2, COL8A1, COLGALT2, COQ7, CORIN, CORO1B, COX15, COX19, CPEB3, CPED1, CPLANE1, CPLX2, CPNE5, CPO, CPOX, CPZ, CRCP, CREB1, CREB5, CRIM1, CRPPA, CRYBA1, CSF2, CSMD1, CSMD2, CSMD3, CSNK1G3, CTBP1, CTNNA3, CTNNB1, CTNND2, CUTC, CUX2, CWF19L1, CYFIP2, CYP11B1, CYP11B2, CYP2C18, CYP2C19, CYP2W1, CYP7B1, CYTH3, CYTIP, DAB2, DACT1, DAXX, DAZL, DBF4, DBN1, DCDC2B, DCLK2, DCP1B, DCP2, DCTN2, DDI2, DDIT3, DDX10, DDX23, DECR1, DEGS1, DEK, DEPDC5, DEPTOR, DFFA, DGKB, DHH, DHX29, DHX40, DHX9, DIABLO, DIAPH1, DISC1, DLC1, DLEC1, DLG5, DMAC1, DNAH14, DNAH6, DNAI3, DNAI4, DNAJB2, DNAJC22, DNAJC6, DNTTIP2, DOCK1, DOCK10, DOCK8, DOK3, DOP1A, DPP6, DPY19L3, DPY19L4, DPYD, DPYS, DRC2, DRC5, DRD3, DSCC1, DSP, DSTYK, DTHD1, DTL, DTWD1, DUSP4, DYNC2I1, DYNLT1, DYNLT2B, DYTN, E2F2, EAF2, EBAG9, EBF4, ECT2, EDEM3, EEPD1, EFHB, EGFLAM, EGLN1, EGR4, EHHADH, EIF2S2, EIF3B, EIF3E, EIF3I, ELFN1, ELMO1, ELOVL2, EMB, ENAH, ENKUR, ENPEP, ENTPD4, ENTPD7, ENY2, EPB41L2, EPB41L4A, EPHB1, EPS8L3, ERAP2, ERC1, ERC2, ERI1, ERV3-1, ESRP1, ESRRG, EXOC2, EXOC8, EYS, F13A1, FA2H, FAM110C, FAM135A, FAM135B, FAM151B, FAM167B, FAM168B, FAM180B, FAM181B, FAM184A, FAM185A, FAM228A, FAM228B, FAM43B, FANCE, FARP2, FARS2, FARSB, FASTKD1, FAT2, FAT4, FBL, FBN2, FBXL13, FBXL2, FBXL20, FBXO10, FBXO16, FBXO28, FBXO5, FCHSD1, FCRL2, FDCSP, FER, FGA, FGB, FGD6, FGF1, FGF12, FGF2, FGF5, FGFR4, FGG, FGL1, FGR, FHL3, FIBCD1, FIGN, FILIP1L, FIP1L1, FKBP11, FKBP1B, FLT4, FLVCR1, FMNL3, FNBP4, FOXD2, FOXE3, FPGT, FPR2, FRAS1, FREM1, FRK, FRMD4B, FRMPD1, FRS3, FSBP, FSCN3, FSTL1, FSTL5, FUBP1, FZD7, GABPB2, GABRB2, GABRG1, GABRG2, GADD45A, GAL3ST4, GALK2, GALNT14, GALNT16, GALNT17, GBP1, GBP2, GBP3, GBP7, GCC1, GCC2, GCLM, GCSAML, GDAP2, GDNF, GFM1, GFRA1, GIMAP8, GLB1L, GLIS1, GLIS3, GLRX2, GMCL1, GMDS, GML, GNAI1, GNB5, GNG12, GNG4, GNPAT, GNPDA2, GOLIM4, GORASP2, GPC2, GPC6, GPER1, GPR146, GPR37, GPR37L1, GPR78, GPR83, GPSM2, GPX8, GRAMD2A, GRID1, GRID2, GRIK1, GRK6, GRK7, GRM1, GRM3, GRM4, GRM8, GSDMA, GSDMB, GSS, GSTM3, GSTM5, GSTP1, GTPBP10, GTPBP8, GUCA1C, GUF1, GULP1, GUSB, GZMA, HAO2, HARS1, HARS2, HDAC3, HDAC9, HDHD2, HEATR1, HELLS, HEPHL1, HHLA1, HIBCH, HMCN1, HMGCLL1, HMGN4, HNRNPH1, HPCAL4, HS3ST1, HSD17B13, HSD17B4, HSD3B2, HSPA12A, HSPB3, HTATIP2, HTR1B, HYCC1, IFRD1, IGFBP7, IL15, IL19, IL1RAP, IL3, ILRUN, IMP4, IMPACT, INPP1, INPP4B, INSL5, INSL6, INSYN2A, INTS7, IP6K2, IQCB1, IQCC, IQUB, ISOC1, ITGA6, ITPR3, ITSN2, IWS1, IZUMO3, JAK2, KALRN, KAT2B, KATNAL2, KBTBD8, KCNAB1, KCND2, KCND3, KCNH1, KCNH3, KCNH8, KCNJ15, KCNJ3, KCNK2, KCNQ3, KCNV1, KCTD3, KCTD7, KCTD8, KDM1B, KHDRBS1, KHDRBS2, KIAA0040, KIAA0319L, KIAA2012, KIDINS220, KIF1B, KIF9, KIRREL1, KIRREL3, KLF17, KLHL17, KLHL25, KLHL29, KLHL31, KLHL41, KLHL8, KLK4, KPNA6, LAD1, LAMC1, LAMC2, LAMP3, LAMTOR4, LAPTM4B, LARP7, LCK, LGALS8, LHFPL3, LHFPL5, LIFR, LIMS1, LINGO2, LINGO4, LIPG, LMBRD2, LMO4, LNPEP, LNX1, LORICRIN, LOXL2, LRAT, LRBA, LRP1, LRP11, LRRC1, LRRC17, LRRC38, LRRC4, LRRC43, LRRC69, LRRC7, LRRIQ3, LRRK2, LRRTM4, LSAMP, LSS, LTBP1, LYN, LYNX1, LYPD6B, MACF1, MACROD2, MAD1L1, MADD, MAGI2, MAK, MAL2, MAN1A2, MAP2, MAP3K13, MAP3K4, MAPK10, MAPK4, MARCHF3, MARCHF5, MARS1, MASP2, MAST4, MBD6, MBNL1, MCC, MCIDAS, MCM3AP, MCM7, MCOLN2, MCOLN3, MCRS1, MDH1, MDH1B, MDH2, ME1, MED1, MED24, MEGF10, MEI4, MEPCE, METTL5, MFSD1, MFSD2B, MGAT4C, MGAT4D, MIA2, MKRN1, MLF1, MLIP, MME, MND1, MORC1, MORC2, MPLKIP, MPP7, MREG, MRM2, MROH7, MRPL9, MRPS14, MRPS9, MS4A12, MSH3, MSR1, MSRA, MTBP, MTCH2, MTREX, MTRF1L, MTRFR, MTTP, MUL1, MYO18A, MYO5B, MYO9A, MZT2A, NAALADL2, NAB1, NADK2, NAPEPLD, NBAS, NBEAL2, NBN, NCALD, NCAPG2, NCDN, NCEH1, NCF2, NCKIPSD, NDUFA5, NDUFV1, NECTIN3, NEUROG2, NEXN, NFE2L3, NFIA, NFIB, NFKBIE, NFXL1, NIBAN1, NIPAL1, NIPBL, NKAIN2, NKX3-2, NLN, NME6, NMU, NOC2L, NPAS3, NPL, NPR2, NR2C1, NRDC, NRDE2, NRG3, NRSN1, NRXN1, NRXN3, NSG2, NSMAF, NSMCE2, NUCLEOLIN, NUDCD1, NUDT1, NUDT19, NUDT3, NUDT6, NUDT8, NUFIP2, NUP155, NUP43, NVL, NXNL2, NYAP1, OARD1, OCM2, ODAM, ODR4, OLFM3, OLFML2B, OPRK1, OR2B11, OR2C3, OR7D4, ORC3, ORMDL1, OSBPL6, OSBPL9, OSGEPL1, OSMR, OSTN, OTUD6B, OTX1, P4HA2, PABPC1, PABPC4, PACSIN1, PANX1, PAPOLG, PAPPA, PAQR3, PARD3B, PARP1, PARP6, PARP8, PARS2, PATJ, PATZ1, PAX2, PC, PCBP3, PCDHA1, PCDHA10, PCDHA11, PCDHA12, PCDHA13, PCDHA2, PCDHA3, PCDHA4, PCDHA5, PCDHA6, PCDHA7, PCDHA8, PCDHA9, PCDHAC1, PCDHGA1, PCDHGA10, PCDHGA11, PCDHGA12, PCDHGA2, PCDHGA3, PCDHGA4, PCDHGA5, PCDHGA6, PCDHGA7, PCDHGA8, PCDHGA9, PCDHGB1, PCDHGB2, PCDHGB3, PCDHGB4, PCDHGB6, PCDHGB7, PCDHGC3, PCDHGC4, PCDHGC5, PCLO, PCM1, PCYT1A, PDC, PDCD5, PDCD6IP, PDCL2, PDE11A, PDE1A, PDE4B, PDE4D, PDE7B, PDGFC, PDILT, PDK1, PDX1, PDZD2, PDZK1IP1, PDZRN3, PECR, PERM1, PEX14, PGAP3, PGD, PGM3, PGRMC2, PHACTR1, PHACTR3, PHAX, PHF14, PHF19, PHF3, PHOSPHO2, PHYHIP, PIBF1, PIGK, PIKFYVE, PILRA, PILRB, PIMREG, PINX1, PITPNM2, PIWIL2, PKHD1, PKHD1L1, PKM, PKP1, PLAGL1, PLCE1, PLD1, PLD5, PLEKHB2, PLEKHM2, PLEKHN1, PLPP1, PLPPR5, PLRG1, PMS1, PNMT, PNOC, PODXL, POLR1E, POLR2J, POLR2J2, POLR3D, PON1, PON2, POR, PPA2, PPARGC1B, PPIE, PPIG, PPM1E, PPM1L, PPP1R3C, PPP1R9A, PPP4R3A, PPWD1, PRCP, PRELID2, PREPL, PRICKLE1, PRKAR2A, PRKCB, PRKDC, PRKG1, PROCA1, PRPF40A, PRPF40B, PRPH, PRR14L, PRR16, PRR27, PRR7, PRRC1, PRSS1, PSMC3, PTER, PTGS2, PTK2, PTP4A1, PTPMT1, PTPN13, PTPN18, PTPRD, PTPRG, PTPRJ, PTPRK, PTPRN, PTRH2, PTX3, PUS10, PVRIG, PXDNL, R3HCC1, RAB11FIP2, RAB28, RAB2A, RAB39A, RAB3B, RAB44, RAB5A, RAB6B, RAB6C, RAB7A, RABGAP1L, RABGEF1, RAD54B, RAET1E, RAET1G, RALA, RALY, RANBP2, RANBP3L, RAP1GDS1, RAPGEF4, RAPSN, RARB, RARRES1, RARS2, RASA1, RASA2, RASA4, RASA4B, RASEF, RASSF8, RBBP5, RBFOX1, RCL1, REEP5, REL, RELL1, RELL2, RESP18, RFX3, RGL1, RGMB, RGPD4, RGS17, RICTOR, RMP64, RND1, RNF150, RNF7, RO60, ROBO2, ROCK2, ROPN1, ROPN1B, ROR1, RORC, RP1, RPA1, RPA2, RPL9, RPN1, RPS10, RPS10-NUDT3, RPS24, RPS6KB2, RRP15, RSPO2, RSRC1, RTP4, RUFY1, RUNDC3B, RUNX1, SACK1B, SAMD5, SBF2, SBSPON, SC5D, SCGN, SCIN, SCOC, SCP2, SCRN1, SDC2, SDCBP, SDHAF4, SDK1, SEC24B, SECISBP2L, SEL1L2, SELPLG, SEMA3A, SENP7, SENP8, SEPTIN11, SESTD1, SETD2, SETMAR, SF3A1, SF3B5, SF3B6, SFI1, SFXN5, SGCE, SGCZ, SGO1, SGTB, SH3RF3, SH3TC2, SH3YL1, SHB, SHC4, SHCBP1L, SHISA5, SHISA9, SHLD3, SHOX2, SIDT1, SIM1, SINHCAF, SIPA1L2, SIPA1L3, SKA1, SKAP2, SKI, SKP2, SLAMF1, SLC16A10, SLC22A14, SLC22A31, SLC24A3, SLC25A28, SLC25A30, SLC25A37, SLC25A40, SLC25A46, SLC25A51, SLC27A6, SLC2A10, SLC2A13, SLC35A1, SLC35F2, SLC36A1, SLC36A2, SLC37A3, SLC38A11, SLC39A13, SLC39A14, SLC44A1, SLC44A5, SLC4A4, SLC51A, SLC5A11, SLC66A3, SLC6A7, SLC7A11, SLIT3, SMAD1, SMC6, SMG7, SMIM13, SMIM30, SMLR1, SMPD4, SMR3A, SMR3B, SMYD3, SMYD4, SND1, SNRNP27, SNRPC, SNRPN, SNTG1, SNTN, SNURF, SNW1, SNX10, SNX18, SNX27, SNX7, SNX8, SORCS1, SORT1, SOX13, SPACDR, SPAG17, SPATA31D1, SPATS2, SPDYE2, SPDYE3, SPICE1, SPIDR, SPINK14, SPINK6, SPINK8, SPMIP10, SPOCK1, SPON2, SPOPL, SPRTN, SPRY4, SQLE, SREK1IP1, SRP19, SRPK1, SRPRB, SRRM3, SSB, SSBP3, SSPN, ST18, ST6GAL2, STAC2, STAG3, STARD3, STAU2, STEAP1, STEAP2, STIL, STK16, STK39, STPG2, STUM, STX11, STXBP6, STYXL1, SUB1, SUCLG2, SUGCT, SUMF1, SUMO4, SVEP1, SVOP, SYBU, SYCP2L, SYNE1, SYNPR, SYTL1, TAB2, TAF11, TAF4B, TAF6, TAF7, TAL1, TANC2, TAPBP, TAS2R16, TBC1D10A, TBC1D12, TBX10, TBXAS1, TCEA3, TCF7L2, TDRD12, TDRD5, TDRKH, TENM2, TET2, TFAP2E, TFB2M, TFEB, TGFA, TGFB2, TGFBR2, THEMIS2, THNSL1, THSD7B, TIPARP, TLK1, TMBIM6, TMC7, TMCC2, TMCC3, TMED5, TMEM117, TMEM119, TMEM131L, TMEM14B, TMEM151B, TMEM168, TMEM174, TMEM229A, TMEM232, TMEM234, TMEM39B, TMEM81, TMEM8B, TMF1, TMOD2, TNFAIP6, TNFRSF10D, TNIP1, TNKS2, TNN, TNNI3K, TNNT2, TNR, TNRC6A, TOGARAM1, TP53I3, TP53RK, TPD52, TPK1, TPR, TPRG1, TPST1, TRAF1, TRAK1, TRAM1L1, TRAPPC13, TREX1, TRIM23, TRIM4, TRMT10A, TRMT10B, TRMT11, TRMT44, TRNP1, TSC22D4, TSHR, TSNARE1, TSPAN12, TSPAN13, TSPAN5, TSPO2, TSSK3, TTC22, TTC4, TUBA3E, TUBA4A, TULP4, TXK, TXLNA, TYRP1, TYW1, UBE2E3, UBE2K, UBE3D, UBXN7, UCHL5, UGP2, UGT2A3, UGT2B10, UGT2B15, UGT2B7, ULK4, UMOD, UNC5CL, UNC93B1, UPK3BL1, UQCC2, USH2A, USP38, USP42, UTRN, UTS2B, VEPH1, VEZT, VGLL2, VIRMA, VIT, VKORC1L1, VMA22, VMP1, VPS13B, VPS13D, VPS33A, VPS8, VPS9D1, VSNL1, VWA5B1, VWDE, WASF2, WASHC5, WDPCP, WDR3, WDR47, WDR49, WDR70, WDR75, WDTC1, WIPF3, WNT5B, WSCD1, WWOX, WWTR1, XIRP2, XKR6, XRCC2, XYLB, YIPF7, YTHDC2, YWHAH, ZBBX, ZBTB10, ZBTB18, ZBTB22, ZCCHC4, ZCWPW1, ZCWPW2, ZFP69B, ZFPM2, ZFYVE16, ZGRF1, ZMAT2, ZNF107, ZNF138, ZNF177, ZNF230, ZNF248, ZNF25, ZNF273, ZNF33A, ZNF37A, ZNF385D, ZNF395, ZNF496, ZNF507, ZNF521, ZNF559, ZNF559-ZNF177, ZNF679, ZNF704, ZNF736, ZNF778, ZNF92, ZNG1A, ZNHIT6, ZSCAN21, ZWINT, ZXDC, ZYX, ZZZ3
